Paper: PMC11951743
Source: Rummagene, which extracts columns of genes from supplementary tables. Genes are given as human symbols even where the study used another organism, and not in the table's order.

Column: 11658_2025_Article_714.nxml-Table_1-MAM_protein
Genes (7): FUNDC1, NLRP3, PACS2, PDZD8, SYNJ2BP, TCHP, VAPB
